Paper: PMC7132265
Gene lists read by software from the paper's tables and supplementary files (Rummagene). Names were converted to human gene symbols, whatever the organism studied; row order is not kept.

Column: cmar-12-2393.nxml--miRNA_Targets
Caption: oncogenes (IGF1R, BCL2, and BCL2L11) which can be targeted simultaneously by miRNAs (Figure 3B). **Table 3**  Degree and Betweenness Scores of miRNAs and Their Targetshsa-mir-34a-5phsa-let-7a-5phsa-mir-375hsa-mir-145-5phsa-mir-148a-3phsa-mir-494-3pMYCBCL2IGF1RBCL2L11CDK6CCND1CASP3CDKN1A
Genes (8): BCL2, BCL2L11, CASP3, CCND1, CDK6, CDKN1A, IGF1R, MYC
